Paper: PMC4053101 (part 1 of 2)
Source: Rummagene, which extracts columns of genes from supplementary tables. Genes are given as human symbols even where the study used another organism, and not in the table's order.

Column: bcr3317-S3.XLSX-Table_S9A_B-Unnamed_3
Caption: disease progression in breast cancer, we determined TWIST1 co-expressed genes previously measured on Affymetrix U1**3**  Additional file 3Tables S9-S15. Table S9A & B: TWIST1 co-expressed genes measured on Affymetrix U133A gene-chips in LNN/ER-positive patients. Table S10: Significant pathways predicted from KEGG database in LNN/ER-positive patients. Table S11: Gene ontology enrichment terms from TWIST1 co-regulated genes based on their biological processes and cellular components. Table S12A & B: TWIST1 co-expressed genes measured on Affymetrix U133A gene-chips in LNN/ER-negative patients. Table S13: Significant pathways predicted from KEGG database in LNN/ER-negative patients. Table S14: Significant pathways predicted from KEGG database in all LNN patients (both ER-positive and ER-negative combined). Table S15: Correlation of TWIST1 expression with known EMT markers measured on Affymetrix array in LNN/ER-positive samples (n = 221)  Click here for file
Genes (750): A2M ABCA1 ABCA8 ABCC10 ACACB ACKR1 ACKR3 ACTA2 ACTN1 ACVR1 ACVR2A ADAM12 ADAM9 ADAMTS1 ADAMTS2 ADAMTS3 ADAMTS5 ADARB1 ADCY2 ADCY7 ADD3 ADGRA2 ADGRL2 ADGRL3 ADGRL4 ADM AEBP1 AKAP12 AKR1B1 AKT3 ALDH1A2 ALDH1A3 ALG13 AMPD2 ANGPT2 ANGPTL2 ANK2 ANKRD6 ANPEP ANXA1 ANXA2 AOPEP AP3S1 APLNR ARHGAP22 ARHGAP6 ARHGEF10 ARHGEF4 ARL4A ARL4C ARPC2 ASPN ATP11B ATP5ME ATP5MG ATP6V0E1 ATXN1 BACE1 BBOX1 BDH2 BEAN1 BGN BHLHE41 BHMT2 BICD2 BIRC2 BMP1 BNIP2 BTAF1 BTG3 C11orf24 C1R C1S C1orf174 C1orf54 C7 CA3 CALML4 CAV1 CAV2 CAVIN1 CAVIN3 CCDC69 CCN1 CCN4 CCND2 CD1C CD248 CD40 CD47 CD93 CD99 CDH11 CDH2 CDH3 CDH5 CDO1 CELF2 CEP112 CEP170 CES1 CFH CFI CHL1 CHN1 CHRDL1 CHST12 CHSY1 CKAP4 CLCA2 CLDN5 CLDN8 CLEC11A CLEC2B CLIC2 CLIP2 CNIH3 CNN1 COL10A1 COL14A1 COL16A1 COL18A1 COL1A1 COL1A2 COL3A1 COL5A1 COL5A2 COL6A1 COL6A3 COL8A2 COLEC12 COPZ2 CORIN COX7A1 CRISPLD2 CSGALNACT2 CSRP2 CTSK CTSL CTTN CXCL12 CXCR4 CYB5R3 CYP1B1 CYP39A1 CYTL1 DACT1 DCHS1 DCN DCUN1D4 DDHD2 DDX18 DEFB1 DEPP1 DIAPH2 DIO2 DKK3 DMD DNAJC8 DNM3 DPT DPY19L1 DPYD DPYSL2 DPYSL3 DRAM1 DSE DUSP22 DUSP6 DUSP7 DYRK2 DZIP1 ECM2 EDNRA EEF1D EFEMP1 EFEMP2 EFNB2 EFS EGFL6 EGFR EGR1 EGR2 EHBP1 EHD2 EHD3 EIF3L EIF4E2 ELK3 EML1 EMP1 EMX2 ENPEP ENPP2 ENTPD1 EPAS1 EPB41L2 EPHB2 EPS8 ERG ETV1 EVC EVI5 EYA2 F13A1 F2RL1 FABP5 FAM13A FAM171A1 FAP FAS FAT1 FAT4 FAU FBLN2 FBN1 FERMT2 FEZ1 FEZ2 FGF1 FHL1 FHOD3 FKBP11 FKBP9 FLNC FLRT2 FMO1 FMO2 FNBP1 FOLR2 FOXF2 FOXN3 FOXO1 FOXO3 FRMD4A FRZB FSTL1 FXYD6 FYN FZD1 FZD10 FZD2 FZD7 GADD45B GAS1 GAS6 GAS7 GATA2 GATA6 GBE1 GBP2 GCA GEM GFPT2 GJA4 GLT8D2 GLYR1 GMFG GNA12 GNG11 GNPTAB GNS GOLGA8A GPM6B GPNMB GPR161 GPRASP1 GPX7 GRAMD2B GRB10 GREM1 GRP GSDME GSN GTF2H1 GULP1 HABP4 HECA HEG1 HEPH HEY2 HGF HIC2 HIF1A HIVEP2 HLX HMGB1 HOMER1 HOMER3 HOPX HOXA1 HOXA10 HOXA5 HOXA9 HOXC6 HOXD4 HRH1 HS2ST1 HSD17B11 HSPB2 HSPG2 HTR2B HTRA1 ICAM2 ICE1 ID3 ID4 IDS IFFO1 IFI16 IFNAR2 IFNGR1 IGF1 IGF2BP2 IGFBP7 IL1R1 IL1R2 IL21R IL7 INHBA INPP5F ISLR ITGA5 ITGB1 ITGB1BP1 ITGB5 ITGBL1 ITIH5 ITM2C JAM2 JAM3 JCAD JRKL JUN KANK2 KCNJ2 KCNJ8 KCNN4 KCTD12 KDELR3 KERA KHDRBS3 KIAA0930 KLHL2 KRT81 LAMA2 LAMA4 LAMB1 LAMC1 LAMP1 LAMP5 LARP6 LBR LDB2 LDHB LEPR LGALS3 LHFPL6 LHX6 LIMS1 LMNA LMO2 LMOD1 LOX LOXL2 LPAR1 LRRC15 LRRC17 LTBP1 LTBP2 LTBP4 LUM LUZP1 LY96 LZTS1 MAB21L1 MAF MAFB MAGEH1 MAP1B MAP3K4 MAP3K5 MAP4 MAP4K4 MAPK6 MATN2 MCAM MCUB MDFIC MECOM MED27 MEGF6 MEIS1 MEIS2 MEOX2 MET MFAP3L MFAP4 MFAP5 MICA MID1 MLLT11 MMD MME MMP19 MMP2 MMP3 MMP7 MN1 MOXD1 MPZL2 MRC2 MRE11 MSX1 MT1E MT1F MT1H MT1X MT2A MTMR2 MXRA5 MXRA7 MXRA8 MYH11 MYL6 MYLK MYO1B NAP1L2 NAP1L3 NAV3 NBL1 NDN NDRG1 NFIL3 NFKBIA NID1 NID2 NINJ2 NKX3-2 NLGN4X NMT2 NNMT NOX4 NPAT NPC2 NPR2 NPR3 NPTX2 NR2F1 NREP NRG1 NRN1 NSMAF NT5E NTAN1 NUAK1 NUDT11 NUP58 NXN OLFML1 OLFML2B OMD OSR2 P2RY14 PALLD PAM PAPSS2 PCNX2 PCOLCE PCSK5 PDCL PDE1A PDGFRA PDGFRB PDGFRL PDLIM2 PDLIM4 PDPN PDZD2 PDZRN3 PECAM1 PFDN4 PGAP1 PHLDB1 PID1 PIK3CD PIM1 PITPNB PKD2 PKIA PLAGL1 PLCL2 PLN PLOD2 PLPP3 PLPPR4 PLS3 PLSCR3 PLSCR4 PLTP PLXDC1 PLXNC1 PLXND1 PMP22 PNMA2 PNMA8A POGLUT2 POLD3 POSTN PPIC PPM1F PPP1R12A PPP1R15A PPP1R1A PPP3CB PRELP PRKD1 PRKD3 PRNP PROCR PROS1 PRRG1 PRRX2 PTCH1 PTGER4 PTGFR PTGIS PTH2R PTN PTPRD PTPRG PTX3 PXDC1 PXDN QKI QTMAN RALA RAPGEF2 RARRES1 RARRES2 RASL12 RBMS1 RBPMS RCAN1 RCAN2 RCBTB2 RCN1 RCN3 RECK RECQL RELN REX1BD REXO2 RFTN1 RGCC RGL1 RGS16 RGS2 RGS3 RGS4 RHOBTB1 RIN3 RIPK4 RND3 RNF144A ROBO1 ROR1 RPL14 RPL15 RPL22 RPL24 RPL27 RPL32 RPL34 RPL36 RPL37 RPL38 RPL5 RPLP2 RPS20 RPS23 RPS25 RSU1 RUNX1T1 RWDD1 S100A10 S100A4 SACS SATB1 SATB2 SCG5 SCHIP1 SCN3A SDC2 SDCBP SEC23A SEMA4C SEPTIN7 SERPINE2 SERPINF1 SERPING1 SETD3 SFRP1 SFRP4 SGCB SGCD SGCE SH3BP5 SHOX2 SIK2 SLAMF8 SLC16A1 SLC35G2 SLC36A1 SLC43A3 SLC66A2 SLC9A6 SLIT2 SLIT3 SMAD6 SMCO4 SMOX SNAI2 SNCAIP SNED1 SNRPG SOBP SOCS2 SOD3 SPARC SPARCL1 SPATS2L SPHK1 SPOCK1 SPON1 SPON2 SPRY1 SPSB1 SRPX SSPN ST3GAL2 STK17A STOM STON1 STX7 SUGCT SUMO2 SV2B SVEP1 SYDE1 SYNDIG1 SYNE3 SYNPO TACC1 TAF11 TASOR TAX1BP3 TBPL1 TBX19 TCEAL9 TCF12 TCF4 TCF7L2 TEK TENM4 TES TFPI TGFB1I1 TGFBR2 THAP12 THBD THBS2 THSD7A THUMPD2 THY1 TLE4 TMBIM1 TMEM100 TMEM140 TMEM158 TMEM204 TMEM45A TMEM47 TMSB10 TMSB15B TNC TNFAIP6 TNFSF11 TNN TNS1 TP53AIP1 TP53I3 TPM1 TPM2 TPST1 TRAF3IP3 TRIOBP TRMT11 TRO TRPC1 TTC23 TUBA1A TUBB6 UBE2D1 UBE2E3 UPP1 UQCRB UROD USP48 VCAM1 VCAN VDAC3 VDR VEGFC VGLL4 VIM VNN1 VSNL1 VSTM4 VWF WASF1 WASF3 WDR43 WDR82 WFDC1 WIPF1 WNT2 WSB1 XPNPEP1 XYLT1 YBX3 YEATS2 YWHAQ ZBED5 ZBTB20 ZC2HC1A ZCCHC14 ZCCHC24 ZEB1 ZEB2 ZFHX4 ZFP36L2 ZFPM2 ZFYVE16 ZKSCAN7 ZNF146 ZNF22 ZNF410 ZNF423 ZPR1

Column: bcr3317-S3.XLSX-Table_S9A_B-Unnamed_11
Genes (1763): A2M ABCA1 ABCA8 ABCC1 ABCC10 ABCC4 ABCD4 ABCG2 ABRAXAS2 ACAA1 ACACB ACKR1 ACKR3 ACSL1 ACSL4 ACTA2 ACTG1 ACTN1 ACTR5 ACVR1 ACVR2A ADAM12 ADAM9 ADAMTS1 ADAMTS2 ADAMTS3 ADAMTS5 ADAP2 ADARB1 ADCY2 ADCY7 ADD3 ADGRA2 ADGRF5 ADGRL2 ADGRL3 ADGRL4 ADH1B ADH5 ADIPOQ ADIRF ADM ADRB2 AEBP1 AFAP1 AGTPBP1 AHI1 AHNAK AHNAK2 AHR AIF1 AKAP12 AKAP13 AKR1B1 AKR1C1 AKR1C2 AKT3 ALDH1A1 ALDH1A2 ALDH1A3 ALDH2 ALG13 ALOX5 AMIGO2 AMMECR1 AMOTL2 AMPD2 ANGPT2 ANGPTL2 ANGPTL4 ANK2 ANKRD28 ANKRD6 ANPEP ANXA1 ANXA2 ANXA3 ANXA4 AOC3 AOPEP AOX1 AP3S1 AP3S2 AP5Z1 APAF1 APBA2 APLNR APOBEC3G APOLD1 APP ARAP3 ARGLU1 ARHGAP22 ARHGAP25 ARHGAP45 ARHGAP6 ARHGEF10 ARHGEF10L ARHGEF4 ARID5B ARL4A ARL4C ARMCX1 ARPC1B ARPC2 ARSJ ASB6 ASB9 ASPN ATAD2B ATF3 ATG12 ATP10D ATP11B ATP1A2 ATP1B3 ATP5F1E ATP5ME ATP5MG ATP5MJ ATP5PF ATP5PO ATP6V0E1 ATP7A ATP8A1 ATP8B2 ATXN1 AVEN BACE1 BACH1 BAHCC1 BAMBI BANK1 BANP BBIP1 BBOX1 BBS10 BBS9 BCL10 BCL11A BCL11B BCL2L11 BDH2 BEAN1 BEND5 BGN BHLHE41 BHMT2 BICD2 BIRC2 BMP1 BMS1 BNIP2 BRINP3 BTAF1 BTBD1 BTG3 BTK BTN2A1 BTN3A1 C11orf24 C14orf132 C1R C1S C1orf116 C1orf174 C1orf54 C2orf68 C2orf72 C3 C7 CA3 CAB39 CADM1 CALB2 CALML3 CALML4 CALR CALU CAMSAP1 CAMSAP2 CAP1 CAPN3 CAPZA1 CASP10 CAV1 CAV2 CAVIN1 CAVIN3 CBLB CBR3 CBX3 CCDC59 CCDC69 CCDC85B CCDC90B CCDC93 CCL17 CCL19 CCL21 CCL5 CCL8 CCN1 CCN2 CCN4 CCND2 CCNT2 CCR1 CCR10 CCR2 CCR5 CCT8 CD163 CD1C CD2 CD24 CD248 CD28 CD300A CD3D CD3E CD40 CD47 CD7 CD79B CD8B CD93 CD99 CDC16 CDC42BPA CDH11 CDH2 CDH3 CDH5 CDIP1 CDK11A CDK14 CDK2AP1 CDK8 CDKN1A CDKN1C CDKN2A CDO1 CEBPB CEBPD CELF2 CEMIP CEMIP2 CEP112 CEP170 CEP57 CES1 CES2 CFD CFDP1 CFH CFI CH25H CHCHD7 CHI3L1 CHKB CHL1 CHMP4A CHN1 CHRDL1 CHST12 CHST3 CHSY1 CIB2 CIITA CILP CISD1 CKAP2 CKAP4 CKMT2 CLCA2 CLCN4 CLDN5 CLDN8 CLEC10A CLEC11A CLEC2B CLEC3B CLEC4A CLIC2 CLIC4 CLIP2 CLNS1A CMA1 CMC2 CMKLR2 CMPK1 CNIH3 CNN1 CNN2 CNPPD1 COL10A1 COL11A1 COL14A1 COL15A1 COL16A1 COL18A1 COL1A1 COL1A2 COL3A1 COL4A1 COL5A1 COL5A2 COL6A1 COL6A3 COL8A2 COLEC11 COLEC12 COMP COPB1 COPS8 COPZ2 CORIN COTL1 COX4I1 COX6B1 COX7A1 COX7B COX7C CPVL CRABP1 CRISPLD2 CROT CRTAM CRTAP CRY1 CRYAB CRYBG3 CSF2RB CSGALNACT2 CSNK1G2 CSNK2A2 CSRP2 CST7 CSTA CTIF CTNNAL1 CTSK CTSL CTTN CUL5 CUTC CX3CL1 CXCL12 CXCL2 CXCL3 CXCR4 CYB5R3 CYP1B1 CYP26B1 CYP27A1 CYP39A1 CYRIB CYTL1 DAAM2 DAB2 DACT1 DAPP1 DAZAP2 DBN1 DCHS1 DCN DCUN1D4 DDHD2 DDR2 DDX10 DDX18 DDX3X DEF8 DEFB1 DEGS1 DENND2B DEPP1 DGUOK DIAPH2 DIO2 DKK1 DKK3 DMD DNAJC2 DNAJC6 DNAJC8 DNM1 DNM3 DNTTIP2 DOCK4 DOK2 DOK5 DPP4 DPT DPY19L1 DPYD DPYSL2 DPYSL3 DR1 DRAM1 DSC2 DSC3 DSE DSG1 DST DTNA DTWD1 DTX4 DUSP1 DUSP14 DUSP22 DUSP6 DUSP7 DVL1 DYNC1I1 DYRK2 DYRK4 DZIP1 E2F3 ECM2 EDF1 EDN1 EDNRA EDNRB EED EEF1B2 EEF1D EFEMP1 EFEMP2 EFNB2 EFS EGFL6 EGFR EGR1 EGR2 EHBP1 EHD2 EHD3 EHHADH EIF1B EIF3L EIF3M EIF4E2 EIF5B ELF2 ELF4 ELK3 ELMO1 ELN EMILIN1 EML1 EMP1 EMX2 ENAH ENPEP ENPP2 ENTPD1 EOGT EPAS1 EPB41L2 EPHA3 EPHB2 EPHB4 EPS15 EPS8 ERCC5 ERG ERP44 ETFB ETV1 ETV5 ETV7 EVC EVI2A EVI5 EXOSC8 EXT1 EYA2 F13A1 F2RL1 FABP4 FABP5 FAM107A FAM13A FAM171A1 FAM32A FAM3C FANCL FAP FARS2 FAS FAT1 FAT4 FAU FBLN1 FBLN2 FBN1 FBN2 FBXO11 FBXO42 FBXW7 FCER1A FERMT2 FEZ1 FEZ2 FGF1 FGF7 FGF9 FGFR4 FGL2 FGR FHL1 FHL2 FHOD3 FILIP1L FKBP10 FKBP11 FKBP14 FKBP9 FLNA FLNC FLRT2 FLT1 FLT3LG FMO1 FMO2 FMO3 FN1 FNBP1 FNTA FOLR2 FOXC1 FOXD1 FOXF2 FOXN3 FOXO1 FOXO3 FRMD4A FRMD4B FRZB FST FSTL1 FTL FTSJ3 FUT4 FXR1 FXYD1 FXYD6 FYN FZD1 FZD10 FZD2 FZD7 G0S2 GABARAPL1 GABRE GABRP GADD45B GALNS GALNT12 GALT GAREM1 GARRE1 GAS1 GAS2 GAS6 GAS7 GATA2 GATA6 GBE1 GBP2 GCA GCNT1 GDF11 GEM GFPT2 GHR GIMAP6 GIT2 GJA4 GLA GLIPR1 GLS GLT8D1 GLT8D2 GMFG GMIP GNA12 GNAI1 GNAI3 GNB5 GNG10 GNG11 GNL1 GNPTAB GNS GOLGA7 GOLGA8A GOLIM4 GOLT1B GPD1 GPM6B GPN1 GPNMB GPR137B GPR161 GPR183 GPR4 GPRASP1 GPX7 GRAMD2B GRB10 GREM1 GREM2 GRK5 GRK6 GRP GSDME GSN GSTM5 GSTO1 GTF2H1 GUCY1A1 GUCY1A2 GULP1 GYPC GZMA GZMB GZMH HABP4 HACD1 HAUS7 HCFC1R1 HCFC2 HDAC4 HDDC2 HEATR3 HEATR6 HEBP2 HECA HEG1 HEPH HEY1 HEY2 HGF HIC2 HIF1A HIVEP1 HIVEP2 HLA-E HLX HMGB1 HMGN3 HNRNPH1 HOMER1 HOMER3 HOPX HOXA1 HOXA10 HOXA11 HOXA5 HOXA9 HOXC6 HOXD4 HP HPF1 HPGD HPS1 HRH1 HS2ST1 HS3ST3A1 HSD11B1 HSD17B11 HSPA13 HSPA4 HSPB2 HSPBAP1 HSPG2 HTR2B HTRA1 HUWE1 ICAM2 ICE1 ICOS ID3 ID4 IDS IER5 IFFO1 IFI16 IFNAR2 IFNGR1 IFT20 IFT57 IGF1 IGF2BP2 IGFBP3 IGFBP6 IGFBP7 IL10RA IL11RA IL13RA1 IL15 IL15RA IL18R1 IL1R1 IL1R2 IL1RAP IL21R IL33 IL4R IL6 IL7 IL7R INAVA ING1 ING4 INHBA INHBB INHBC INPP5B INPP5E INPP5F INTS6 INTS8 IRS1 IRS2 IRX4 ISCU ISLR ITGA5 ITGA6 ITGA7 ITGAV ITGB1 ITGB1BP1 ITGB5 ITGB7 ITGBL1 ITIH5 ITK ITM2A ITM2C ITSN1 ITSN2 IVNS1ABP JAG1 JAK1 JAM2 JAM3 JCAD JCHAIN JMJD1C JRKL JUN KANK2 KARS1 KAT2B KATNBL1 KBTBD2 KCMF1 KCNAB1 KCND2 KCNJ2 KCNJ8 KCNK1 KCNN4 KCTD12 KCTD7 KDELR3 KDM7A KDSR KERA KHDRBS3 KIAA0513 KIAA0930 KIAA1549L KIF26B KIN KIRREL1 KIT KLF10 KLF2 KLF6 KLF7 KLHL2 KLHL7 KLK10 KLRB1 KLRK1 KRT14 KRT15 KRT17 KRT23 KRT5 KRT6B KRT81 L1CAM LAIR2 LAMA2 LAMA4 LAMB1 LAMC1 LAMP1 LAMP5 LAPTM4A LARP6 LBH LBP LBR LDB2 LDHB LEPR LEPROT LGALS1 LGALS2 LGALS3 LGMN LGR4 LHFPL6 LHX6 LIF LILRA4 LILRB2 LIMD2 LIMS1 LMBR1L LMCD1 LMNA LMO2 LMOD1 LOX LOXL1 LOXL2 LPAR1 LPIN1 LRP1 LRP12 LRRC15 LRRC17 LRRC32 LRRC8B LRRN3 LSM1 LTB LTBP1 LTBP2 LTBP4 LUM LUZP1 LXN LY96 LYL1 LYZ LZTS1 MAB21L1 MAF MAFB MAFF MAGEH1 MALL MAMLD1 MAN1A1 MAP1A MAP1B MAP3K4 MAP3K5 MAP3K6 MAP3K7CL MAP4 MAP4K1 MAP4K4 MAPK12 MAPK1IP1L MAPK6 MATN2 MATN3 MATR3 MBNL1 MCAM MCFD2 MCL1 MCMBP MCUB MDFIC MEAK7 MECOM MED1 MED20 MED27 MED4 MED8 MEF2A MEF2C MEGF6 MEIS1 MEIS2 MEOX1 MEOX2 MEST MET MEX3C MFAP3L MFAP4 MFAP5 MFGE8 MFNG MGA MGAT1 MGAT2 MIA MICA MICAL2 MID1 MITF MKRN2 MLH3 MLLT11 MMD MME MMP1 MMP11 MMP13 MMP14 MMP19 MMP2 MMP3 MMP7 MN1 MNX1 MOCS1 MORC2 MORC3 MORF4L1 MORF4L2 MOXD1 MPDZ MPZL2 MRAS MRC2 MRE11 MRM2 MS4A6A MSANTD2 MSC MSX1 MT1E MT1F MT1H MT1HL1 MT1X MT2A MTERF3 MTFR1 MTHFD2 MTMR2 MXRA5 MXRA7 MXRA8 MYCBP2 MYCN MYD88 MYH11 MYL12B MYL6 MYL9 MYLK MYO1B MYO1E MYOM2 N4BP2L2 NAALAD2 NAB1 NAP1L2 NAP1L3 NAV3 NBL1 NCAM1 NDN NDNF NDRG1 NDST2 NDUFA1 NDUFB1 NDUFB2 NDUFB8 NDUFS5 NECAP2 NEDD9 NEFH NEK1 NEK3 NEK7 NELFB NEMF NETO2 NFATC4 NFIB NFIL3 NFKBIA NFYB NHLH2 NID1 NID2 NINJ2 NKAPD1 NKX3-2 NLGN4X NMB NMI NMT2 NNMT NOD1 NOLC1 NOP53 NOSIP NOTCH1 NOX4 NPAT NPC1 NPC2 NPM1 NPM3 NPR2 NPR3 NPTX2 NR2F1 NR3C1 NR3C2 NR4A3 NR5A2 NREP NRG1 NRGN NRN1 NRP1 NRTN NSG1 NSMAF NT5C2 NT5E NTAN1 NTM NUAK1 NUDT11 NUDT15 NUP54 NUP58 NXN NXT2 OGN OLFM1 OLFML1 OLFML2A OLFML2B OLFML3 OMD OPN3 OPTN OSBPL2 OSBPL9 OSR2 OSTM1 P2RY14 P3H1 P3H4 P4HA1 PADI2 PAK1IP1 PAK3 PALLD PALMD PAM PANK2 PAOX PAPOLG PAPPA PAPSS2 PCDH12 PCGF3 PCK1 PCMT1 PCNX2 PCNX4 PCOLCE PCSK1N PCSK5 PDCD2 PDCL PDE1A PDE4B PDE9A PDGFC PDGFD PDGFRA PDGFRB PDGFRL PDLIM2 PDLIM4 PDPN PDS5B PDZD2 PDZRN3 PDZRN4 PEA15 PECAM1 PEG3 PELI2 PEPD PFDN4 PGAP1 PHF1 PHIP PHLDB1 PIBF1 PICALM PID1 PIGA PIK3CD PIKFYVE PIM1 PITPNB PITPNC1 PKD2 PKIA PKNOX1 PLA2G4A PLA2G7 PLAAT1 PLAG1 PLAGL1 PLAU PLCB1 PLCB3 PLCB4 PLCG2 PLCH1 PLCL1 PLCL2 PLEKHM1 PLEKHO1 PLIN1 PLIN2 PLN PLOD1 PLOD2 PLPP3 PLPPR4 PLS3 PLSCR3 PLSCR4 PLTP PLXDC1 PLXNA1 PLXNC1 PLXND1 PMEPA1 PMP22 PMS1 PNMA1 PNMA2 PNMA8A PODXL POF1B POGLUT2 POLD3 POLR3G POMP POMT1 POSTN POU2AF1 POU6F1 PPARD PPEF1 PPIC PPM1F PPP1CB PPP1R12A PPP1R15A PPP1R16B PPP1R1A PPP2R3C PPP3CB PPP6R3 PRDM4 PRDX6 PRELP PRKACB PRKD1 PRKD3 PRND PRNP PROCR PROS1 PRP4K PRPF31 PRRG1 PRRX2 PRSS12 PRUNE2 PSAP PSMB1 PSMC1 PSPC1 PTBP2 PTCH1 PTGDS PTGER2 PTGER3 PTGER4 PTGFR PTGIS PTGS2 PTH2R PTHLH PTK7 PTMA PTN PTPN13 PTPN2 PTPRB PTPRD PTPRE PTPRG PTPRK PTPRM PTPRZ1 PTX3 PUM1 PUM3 PXDC1 PXDN QKI QPCT QTGAL QTMAN R3HCC1 RAB20 RAB22A RAB31 RABGAP1 RAD54B RAI14 RALA RANBP9 RAP2B RAPGEF2 RARRES1 RARRES2 RASGRP3 RASIP1 RASL11B RASL12 RASSF2 RASSF4 RBM15 RBM22 RBM7 RBMS1 RBMS2 RBPMS RCAN1 RCAN2 RCBTB2 RCN1 RCN3 RECK RECQL RELN RERGL REV3L REX1BD REXO2 RFTN1 RGCC RGL1 RGS16 RGS2 RGS3 RGS4 RHOBTB1 RHOQ RIF1 RIMS3 RIN2 RIN3 RIOK3 RIPK4 RIPOR2 RND3 RNF121 RNF144A RNPEPL1 RO60 ROBO1 ROCK2 ROR1 RPGRIP1L RPL10A RPL12 RPL13 RPL14 RPL15 RPL17 RPL19 RPL21 RPL22 RPL23 RPL24 RPL27 RPL27A RPL30 RPL31 RPL32 RPL34 RPL35A RPL36 RPL36A RPL37 RPL37A RPL38 RPL39 RPL4 RPL5 RPL7 RPLP2 RPP30 RPS10 RPS11 RPS12 RPS13 RPS17 RPS20 RPS23 RPS24 RPS25 RPS27A RPS28 RPS29 RPS3A RPS6KA2 RPS6KA3 RPS8 RPSA RRAD RRAGC RRP1B RSRP1 RSU1 RTL8C RUBCNL RUFY3 RUNDC3B RUNX1T1 RUNX3 RWDD1 S100A10 S100A2 S100A4 S100A6 S100B S1PR1 SACS SAFB2 SAMD4A SAR1A SATB1 SATB2 SCG5 SCHIP1 SCML1 SCN1A SCN3A SCPEP1 SDC2 SDCBP SEC11A SEC23A SEC24A SEC61B SECISBP2L SELE SELENOP SELP SELPLG SEMA4C SEPTIN11 SEPTIN4 SEPTIN7 SEPTIN8 SERPINB5 SERPINB9 SERPINE2 SERPINF1 SERPING1 SERTAD2 SESN1 SETD2 SETD3 SF3A2 SF3A3 SF3B3 SFN SFRP1 SFRP4 SFXN3 SGCB SGCD SGCE SGK1 SH3BP2 SH3BP5 SHB SHLD2 SHMT2 SHOX2 SIDT2 SIGLEC1 SIK1 SIK2 SIRPA SKAP2 SKP2 SLAMF1 SLAMF8 SLC16A1 SLC22A17 SLC22A3 SLC2A3 SLC31A1 SLC31A2 SLC35G2 SLC36A1 SLC39A14 SLC43A3 SLC46A3 SLC5A3 SLC66A2 SLC6A14 SLC9A6 SLCO2A1 SLFN12 SLIRP SLIT2 SLIT3 SMAD2 SMAD6 SMARCA5 SMCO4 SMOX SMURF2 SMYD3 SNAI2 SNAPC1 SNAPC4 SNAPC5 SNCAIP SNED1 SNRPG SNW1 SNX2 SNX3 SNX6 SNX7 SOBP SOCS2 SOD3 SORBS1 SOS1 SOX10 SPAG8 SPARC SPARCL1 SPAST SPATA7 SPATS2L SPHK1 SPOCK1 SPON1 SPON2 SPRY1 SPRY2 SPSB1 SPTAN1 SRD5A1 SRF SRGN SRPX SRPX2 SRRM1 SRSF3 SRSF8 SSPN SSR1 ST3GAL2 ST3GAL4 ST3GAL5 ST3GAL6 ST6GAL1 ST8SIA1 STAG1 STAP1 STARD8 STAT5A STAT5B STK17A STK17B STK24 STK3 STK38 STOM STOML1 STON1 STX7 SUGCT SUMO1 SUMO2 SUSD5 SV2B SVEP1 SVIL SYDE1 SYF2 SYNDIG1 SYNE1 SYNE3 SYNGR1 SYNM SYNPO TAB2 TAC1 TACC1 TAF11 TAF1D TAF5 TAGLN TAL1 TAOK3 TASL TASOR TAX1BP3 TBC1D4 TBPL1 TBX19 TBX2 TCEAL2 TCEAL9 TCF12 TCF25 TCF3 TCF4 TCF7 TCF7L1 TCF7L2 TDG TDRD3 TEK TENM4 TENT4A TERF2IP TES TF TFAP2B TFAP2C TFE3 TFPI TFRC TGFB1I1 TGFBI TGFBR2 THADA THAP12 THAP7 THBD THBS2 THSD7A THUMPD2 THY1 TIAM1 TIE1 TIMM8B TIMP2 TIMP3 TK2 TLE4 TLN2 TM4SF1 TMA7 TMBIM1 TMED9 TMEM100 TMEM127 TMEM140 TMEM158 TMEM176A TMEM204 TMEM243 TMEM255A TMEM258 TMEM38B TMEM45A TMEM47 TMSB10 TMSB15B TNC TNFAIP3 TNFAIP6 TNFAIP8 TNFRSF1A TNFRSF1B TNFRSF21 TNFRSF25 TNFSF11 TNFSF4 TNFSF9 TNIP2 TNN TNPO1 TNS1 TNS3 TOX TP53AIP1 TP53I3 TP63 TPM1 TPM2 TPST1 TRAF3IP3 TRIB2 TRIM2 TRIM36 TRIM5 TRIOBP TRMT11 TRO TRPC1 TSC22D1 TSLIG3A TSPAN31 TSPAN7 TSPAN8 TSPYL5 TTBK2 TTC23 TTC28 TTC4 TUBA1A TUBA1C TUBB2B TUBB6 TUBGCP3 TUT7 TXN TXNDC5 UBA52 UBASH3A UBE2D1 UBE2E1 UBE2E3 UBE2J1 UBL3 UBQLN2 UBR4 UBXN1 UCHL1 UPF3A UPP1 UQCRB UROD USP4 USP48 USPL1 UTP14A VAMP5 VCAM1 VCAN VCPKMT VDAC3 VDR VEGFC VEGFD VGLL3 VGLL4 VIM VNN1 VNN2 VPS13C VPS35 VRK1 VSNL1 VSTM4 VTCN1 VWF WASF1 WASF3 WBP4 WDR13 WDR43 WDR70 WDR82 WFDC1 WIPF1 WLS WNT11 WNT2 WNT5A WNT5B WSB1 XPNPEP1 XYLT1 YBX3 YEATS2 YES1 YTHDF3 YWHAQ YY1 ZBED5 ZBTB20 ZBTB24 ZC2HC1A ZC3HAV1 ZC4H2 ZCCHC14 ZCCHC2 ZCCHC24 ZDHHC14 ZDHHC17 ZEB1 ZEB2 ZFHX4 ZFP36L2 ZFP37 ZFPM2 ZFR ZFYVE16 ZGPAT ZHX2 ZKSCAN7 ZMIZ2 ZMYM1 ZMYM2 ZNF135 ZNF146 ZNF177 ZNF189 ZNF22 ZNF267 ZNF277 ZNF280D ZNF329 ZNF365 ZNF410 ZNF423 ZNF432 ZNF444 ZNF451 ZNF532 ZNF593 ZNF623 ZNF75D ZNF84 ZPR1

Column: bcr3317-S3.XLSX-Table_S9A_B-Unnamed_18
Genes (1391): AAGAB AAMP AARSD1 AATF ABAT ABCD1 ABCF1 ABHD14A ABHD17A ABHD18 ABHD2 ABHD5 ABI1 ABL1 ABT1 ACACA ACIN1 ACO2 ACOT8 ACP1 ACTN4 ACTR1B ACTR2 ACY1 ADAM15 ADAT1 ADCY6 ADD1 ADGRB2 ADIPOR1 ADIPOR2 ADNP AFF3 AFG3L2 AFTPH AGAP1 AGBL5 AGPAT1 AGPS AHCY AHCYL1 AIDA AIFM1 AK2 AKAP1 AKAP10 AKAP11 AKAP8L AKIP1 AKIRIN1 AKT1 ALDH18A1 ALDH3A2 ALDH5A1 ALG12 ALG13 ALG6 ALKBH1 ALOX5AP AMFR ANAPC13 ANG ANKEF1 ANKHD1 ANKRD17 ANP32A ANTKMT ANXA9 AP1AR AP1B1 AP1G2 AP1M2 AP2M1 AP2S1 AP3B1 APEH APEX2 APH1B APIP APOE APOF APOO APPL2 AR ARAF ARF1 ARF3 ARFGAP2 ARFIP2 ARHGAP35 ARHGDIA ARHGEF11 ARHGEF16 ARHGEF5 ARID1A ARL2BP ARL6IP1 ARMC7 ARPC1A ARPC5 ARRB2 ARSA ASAH1 ASAP1 ASB8 ASCC2 ATAD2 ATF6 ATG13 ATG7 ATIC ATN1 ATP13A1 ATP13A2 ATP2A2 ATP2C2 ATP5F1B ATP5MC2 ATP6AP1 ATP6V0A1 ATP6V0B ATP6V0C ATP6V0D1 ATP6V1B2 ATP6V1C1 ATP6V1F ATP6V1G1 ATPAF2 ATXN10 ATXN2 AUTS2 AZGP1 B3GNT2 B4GALT3 B9D1 BAD BAHD1 BANF1 BAP1 BBS4 BCAP31 BCAS1 BCAS3 BCAS4 BCAT2 BCKDHA BCKDK BCL2 BCL2L13 BCL9 BDH1 BECN1 BLTP1 BLTP2 BLVRB BMPR1B BOLA1 BPHL BRCC3 BRMS1 BSCL2 BSG BTBD2 BTC BTD BUD23 C11orf68 C12orf43 C1GALT1C1 C1QBP C1orf56 C8orf33 CA12 CABYR CACNA1D CACNA2D2 CACTIN CAD CALCOCO1 CALCRL CANX CAPN1 CAPN15 CAPN7 CAPN9 CAPNS1 CAPRIN1 CASKIN2 CASP9 CBX4 CBX5 CC2D1A CCDC170 CCDC22 CCDC30 CCND1 CCNI CD46 CD9 CDC27 CDC34 CDC37 CDC42EP4 CDC50B CDK17 CDK2AP2 CDK5 CDK5RAP3 CDK7 CDK9 CDKN2AIP CDKN2D CDT1 CEACAM6 CELSR2 CENPB CERS2 CERS6 CFAP298 CFAP44 CHAD CHD1 CHD1L CHD3 CHMP1B CHMP2B CIB1 CIC CISH CIT CIZ1 CLASP2 CLCN7 CLDN7 CLDND1 CLK2 CLMN CLN3 CLN8 CLOCK CLPP CLPTM1 CLSTN1 CMAS CMTR1 CNNM3 CNNM4 CNOT3 CNOT7 CNOT8 COA3 COA7 COBLL1 COG2 COG5 COG7 COMMD10 COMMD4 COPA COPE COPG1 COPS7B COPZ1 COQ4 COQ7 COQ9 CORO2A COX6A1 CPB1 CPD CPNE1 CPOX CREB1 CREB3 CRELD1 CRIP2 CRNKL1 CRYZ CSF1R CSF3R CSNK2B CST3 CST5 CTNNA2 CTNNB1 CTNND1 CTNS CTSD CUEDC2 CUL1 CUL3 CUL4A CUL7 CYB561 CYB561D2 CYB5A CYB5B CYB5R1 CYC1 CYP2B6 CYTH2 DACH1 DAP DARS2 DAZAP2 DCAF11 DCAF16 DCAF8 DCTD DCTN1 DCTN3 DCTN4 DCTPP1 DCXR DDA1 DDB1 DDOST DDR1 DDRGK1 DDX41 DDX56 DEAF1 DEFA4 DELE1 DENND1B DENND4C DEPDC1 DEPDC5 DFFA DHCR24 DHRS11 DHRS12 DHTKD1 DHX34 DHX8 DIABLO DIMT1 DLAT DMAC2L DMTN DNAAF5 DNAJA3 DNAJB1 DNAJB12 DNAJC1 DNAJC10 DNAJC12 DNAJC16 DNAJC4 DNALI1 DNASE2 DNM2 DNPEP DOP1B DPM2 DRAP1 DRC3 DRC9 DRG1 DRG2 DTX2 DTX3 DUS4L DUSP3 DVL3 DXO DYNC1LI1 DYNLRB1 E2F4 E2F5 EBP ECH1 ECI1 ECI2 EDC3 EDEM2 EDEM3 EEIG1 EGLN2 EHBP1L1 EHMT2 EIF2AK1 EIF2AK3 EIF2B1 EIF2S2 EIF2S3 EIF3I EIF4A1 EIF4B EIF4E EIF5A EIF6 ELF3 ELK1 ELMO3 ELOVL1 EMC3 EMC6 EML2 EML4 ENPP4 ENTPD6 ENTREP3 EOLA2 EPN2 ERAL1 ERBB3 ERCC3 ERF ERGIC3 ERI3 ERMP1 ERP29 ESR1 ESRP1 ESRP2 EVL EXOC5 EXOC6B EXOSC5 F11R FAAH FAM120A FAM174B FAM20B FAM234B FASN FASTKD2 FASTKD4 FAXDC2 FBP1 FBXL14 FBXL18 FBXL5 FBXO7 FBXO9 FBXW4 FCMR FECH FICD FIS1 FKBP4 FKBP8 FLAD1 FLII FLOT2 FMO5 FOXA1 FOXI1 FPGS FURIN FXN FXR2 FZD3 FZR1 G6PC3 GAA GABARAP GABRB1 GABRR2 GALE GALK2 GAMT GANAB GART GASK1B GATM GBF1 GCC1 GDE1 GEMIN4 GET1 GET3 GFRA1 GGA2 GGA3 GHITM GIGYF2 GINS4 GIT1 GLB1L GLOD4 GLTP GLUD1 GLUD2 GLYR1 GMCL1 GMPR2 GNB2 GNL3L GOLGA1 GOLGB1 GOLPH3 GOLPH3L GORASP1 GOT1 GOT2 GPD2 GPHN GPI GPR137 GPS1 GPX4 GRB7 GREB1L GRINA GRN GRPR GRSF1 GSTM4 GTF2F1 GTPBP2 GYS1 H1-10 H2AZ2 H2BC9 H3-3B H3C6 HACD3 HADH HAX1 HBS1L HCFC1 HDAC6 HDGFL3 HDHD3 HELLS HELZ HERC4 HGS HIGD2A HIP1 HMBOX1 HMG20B HMGA1 HMGN4 HMOX2 HNRNPAB HNRNPF HNRNPM HNRNPU HOMER2 HOOK1 HOXB2 HPD HPN HPX HSD11B2 HSP90AB1 HSPA5 HSPA9 HTATIP2 HYAL2 ICA1 IDH3A IDH3B IDH3G IDUA IFI35 IFRD2 IFT122 IFT22 IFT27 IFT46 IFT81 IGF1R IGF2R IGFBP2 IGHMBP2 IKBKG IL17RA IL17RC IL6ST ILF2 ILK IMP3 IMP4 INO80B INPPL1 INTS13 INTS7 IQCE IRX5 ITFG1 ITGB6 ITPA ITPR2 ITPR3 IVD JADE2 JTB JUP KAT2A KAT5 KAT6B KAT7 KCTD3 KCTD5 KDELR1 KDM1A KDM2A KDM5C KDM6A KEAP1 KIAA0319L KIF13B KIF3B KIF5B KIFBP KLHDC3 KLHL12 KPNA2 KPNA4 KPNA6 KRT8 KYAT1 L2HGDH LAMTOR2 LAMTOR5 LASP1 LDAH LDB1 LETMD1 LGALS3BP LIG3 LIG4 LIMD1 LLGL2 LMAN1 LMAN2 LPAR2 LPCAT3 LRBA LRIG1 LRIG2 LRP6 LRRC23 LRRC31 LRRC37A2 LRRC41 LRRC42 LRRC8E LRRFIP2 LSM2 LSR LTBP3 LYPD3 LYRM2 MAD1L1 MAD2L1BP MAGED2 MAGEF1 MAGT1 MAN2C1 MAP1LC3B MAP2K2 MAP2K4 MAP2K6 MAP3K12 MAP3K2 MAP7 MAP7D1 MAPK13 MAPK8IP2 MAPKAP1 MAPKAPK2 MARF1 MAST4 MAU2 MAVS MAZ MBOAT7 MCAT MCC MCCC2 MCM5 MCM7 MCOLN1 MCRS1 MDH2 MEAF6 MECR MED13L MED14 MED18 MED6 MED7 MED9 MEN1 METTL18 METTL8 MEX3D MFN1 MFSD6 MGAT4B MGMT MIA3 MICALL2 MIEF1 MIF MINDY1 MLEC MLF2 MLH1 MLLT10 MLLT3 MLPH MLST8 MMADHC MOCS3 MOGS MPC2 MPHOSPH8 MPHOSPH9 MPI MPP2 MPV17 MPZL1 MR1 MRFAP1L1 MRPL12 MRPL24 MRPL28 MRPL34 MRPL4 MRPL42 MRPS12 MRPS14 MRPS15 MRPS30 MRPS34 MRPS35 MRPS7 MSH2 MSL2 MST1R MTA1 MTPAP MXD4 MYCBP MYG1 MYLIP MYO1C MYO5C MZT2B NAA35 NAA40 NABP2 NAGA NAGLU NAPA NAT1 NBAS NBPF10 NCAPD2 NCBP1 NCK1 NCOR1 NCSTN NDC1 NDST1 NDUFS2 NDUFS3 NDUFV2 NEBL NECAB3 NECAP1 NECTIN2 NEDD4L NELFCD NEU1 NFATC3 NFKB1 NFX1 NFYC NHERF1 NHP2 NIF3L1 NINJ1 NIT1 NIT2 NLK NMD3 NME4 NME6 NNT NPDC1 NPEPPS NPLOC4 NPRL2 NPTN NR1D2 NR1H2 NSDHL NSF NSFL1C NT5C NUBP1 NUCB1 NUCB2 NUDT4 NUDT6 NUMB NUP210 NUP37 NUP62CL NUP98 NXF1 OAS2 OAS3 OBSL1 OCEL1 OCLN ODR4 OGDH OGFOD1 OPA3 OR10C1 OR1D2 ORAI2 ORC1 ORMDL2 OSBP OSER1 OTUB2 OXA1L OXR1 P2RX4 P4HB P4HTM PABPN1 PAFAH1B3 PAFAH2 PAK1 PARD6A PARP1 PARP3 PATZ1 PAWR PBK PBRM1 PBX1 PBX3 PCBD1 PCBP1 PCBP2 PCCB PCMTD2 PCYOX1 PCYT2 PDAP1 PDIA3 PDIA6 PDK2 PDXDC1 PDZK1IP1 PEF1 PES1 PEX1 PEX11B PEX14 PEX19 PEX3 PEX6 PEX7 PFN1 PGAP2 PGD PGPEP1 PHB1 PHB2 PHF10 PHF2 PHF7 PHKA1 PHKG2 PI15 PI4KA PI4KB PIGH PIGN PIGO PIGT PILRB PIP5K1A PIP5K1C PITRM1 PJA2 PKM PKN1 PKP3 PLA2G10 PLA2G6 PLD3 PLEKHA6 PLEKHB1 PLEKHG6 PLPP2 PLXNB1 PMAIP1 PMF1 PMPCA PMVK PNN PNPLA4 PNPLA6 POGK POLD2 POLD4 POLDIP3 POLE3 POLR2C POLR2E POLR2J POLR2J2 POLR3E POLR3K POLRMT POMGNT1 POR POU2F1 PPCS PPIE PPM1A PPM1H PPP1CA PPP1R10 PPP1R11 PPP1R2 PPP1R3D PPP2CA PPP2R1A PPP2R2A PPP2R2B PPP2R2D PPP2R5A PPP4C PPP4R3A PPP4R4 PPP6R2 PPT2 PQBP1 PRCC PRDX1 PRDX3 PREB PRKAB1 PRKAG1 PRKAG2 PRKCD PRKCE PRKRA PRLR PRMT1 PRMT5 PRPF8 PRPS1 PRPSAP1 PRR13 PRR15L PRRC2A PRRG2 PRRG4 PRSS8 PRUNE1 PSD3 PSD4 PSENEN PSG1 PSMC3 PSMD11 PSMD3 PSMD8 PSME3 PSME4 PTBP1 PTBP3 PTER PTGES2 PTMS PTOV1 PTP4A3 PTPN1 PTPN18 PTPN3 PTPRT PXMP2 PYGB QDPR R3HDM2 R3HDM4 RAB11FIP2 RAB11FIP3 RAB14 RAB17 RAB25 RAB26 RAB5B RAB8A RABAC1 RABEP1 RABGGTA RAD17 RAD50 RAD51D RALBP1 RALGPS2 RALY RANGRF RB1CC1 RBBP4 RBBP5 RBBP8 RBKS RBM12 RBM23 RBM39 RC3H2 RCC1L RCN2 RCOR3 REL RELA REPS2 RER1 RET RETREG1 RFC1 RFC2 RFC5 RFNG RFWD3 RFXANK RGS5 RHBDF1 RHOA RHOC RHOG RIC8A RING1 RIPK1 RLN2 RMI1 RMND5A RNASET2 RNF10 RNF103 RNF115 RNF13 RNF167 RNF19A RNF24 RNF31 RNF34 RNF40 RNFT1 RNPEP RPA2 RPH3AL RPP14 RPS2 RPS6KB1 RRAGB RSL1D1 RUSC1 RUSF1 RUVBL1 RXRB SALL2 SAMM50 SAP18 SBNO2 SCAF4 SCAMP2 SCAMP3 SCAMP4 SCAP SCARB1 SCARB2 SCMH1 SCNN1A SCP2 SCUBE2 SCYL2 SDC4 SDHC SEC22B SEC23B SEC23IP SEC61A1 SEC61A2 SELENBP1 SELENOT SELENOW SEMA4F SENP2 SENP3 SERPINA3 SERPINA6 SERPINB1 SERTAD3 SETBP1 SETD1A SETDB1 SEZ6L2 SF1 SF3A1 SF3B4 SGPL1 SGPP1 SH2B1 SH3GLB2 SH3TC1 SH3YL1 SIAH2 SIDT1 SIGMAR1 SIPA1L3 SIRT3 SIRT7 SKIC2 SLC11A2 SLC12A2 SLC17A5 SLC19A2 SLC1A2 SLC1A5 SLC25A10 SLC25A17 SLC25A24 SLC25A28 SLC25A3 SLC25A44 SLC29A1 SLC2A4RG SLC35A2 SLC35B1 SLC39A6 SLC3A2 SLC44A4 SLC50A1 SLC61A1 SLC75A1 SLC7A8 SLC9D1 SMAD4 SMCHD1 SMG1 SMG8 SMG9 SMUG1 SNAPC2 SNAPC3 SNIP1 SNRNP25 SNRPA SNRPB SNRPC SNX1 SNX13 SNX17 SNX5 SORD SOS2 SOX12 SP2 SPAG1 SPAG7 SPATS2 SPCS1 SPINT1 SPR SQSTM1 SRCAP SREBF1 SRSF5 SRSF9 SS18 SSBP3 SSH3 SSNA1 SSR2 SSR3 STAT3 STIM1 STRN4 STX18 STX4 STXBP2 SUGP1 SUPT4H1 SUPT5H SYBU SYNGR2 SZT2 TADA3 TAF9 TAF9B TAOK2 TAPBP TARS2 TBC1D17 TBC1D30 TBC1D9 TBCC TBL1XR1 TCEAL1 TCTA TCTN1 TECR TERF2 TEX261 TEX264 TFCP2 TFDP1 TFDP2 TGFB1 THAP4 THEM6 THNSL2 THTPA TIA1 TIMM17B TIMM23 TIMM44 TJP3 TKFC TLE2 TLE3 TLE5 TLE6 TLK2 TM9SF1 TM9SF2 TMBIM6 TMEM115 TMEM144 TMEM147 TMEM14B TMEM160 TMEM208 TMEM214 TMEM230 TMEM260 TMOD3 TMPRSS6 TMUB2 TNK1 TOLLIP TOMM22 TOX4 TP53I11 TPBG TRAF4 TRAPPC3 TRAPPC6A TRIM23 TRIM28 TRIM66 TRIO TRMT2B TRMT5 TRPC4AP TRPS1 TSC2 TSEN2 TSHB TSPAN1 TSPOAP1 TSR2 TTC17 TTC19 TTLL1 TUBD1 TUBG1 TUBGCP2 TUBGCP4 TUBGCP5 TUFM TXLNA TXNRD2 TYW1 UBA1 UBA6 UBAP2L UBE2D3 UBE2G1 UBE2G2 UBE2H UBE2I UBE2L3 UBE2M UBE2N UBE2W UBOX5 UBR5 UBXN6 UBXN7 UFC1 UGCG UGT2B15 ULK1 ULK2 UNC119 UPF1 UQCR10 UQCRC1 URGCP URI1 UROS USF2 USP10 USP13 USP14 USP21 USP22 USP24 USP39 USP5 USP7 UTP20 VAMP2 VAMP8 VAPB VCP VDAC1 VIPR1 VN1R1 VPS72 VRK3 VWA8 WAC WDFY3 WDR48 WDR73 WDR74 WDR77 WDR83OS WEE1 WFDC2 WHRN WIPF2 WIPI2 WNT6 WWP1 XBP1 XPNPEP3 XPO7 YIF1A YIPF3 YIPF5 YIPF6 YTHDC1 YTHDC2 YWHAE YWHAH ZBTB38 ZBTB6 ZDHHC24 ZDHHC4 ZFAND3 ZFPL1 ZFYVE21 ZKSCAN1 ZMAT5 ZMPSTE24 ZMYND10 ZMYND8 ZNF207 ZNF227 ZNF24 ZNF253 ZNF273 ZNF281 ZNF3 ZNF318 ZNF32 ZNF337 ZNF394 ZNF500 ZNF512B ZNF551 ZNF587 ZNF652 ZNF654 ZNF692 ZNF74 ZNF79 ZNF91 ZNF93 ZW10
